Source: Rummagene, which extracts columns of genes from supplementary tables. Genes are given as human symbols even where the study used another organism, and not in the table's order.

Genes (2080): WTAP SLC27A2 KBTBD3 RBMX KARS1 TUBB ATRX FAM78A SHOC2 ATP8B4 EIF2S2 GPN1 DNAJA1 SLC44A2 KDM5B ZBP1 KATNIP MTHFD2 BRD4 KCTD7 GADD45A FNDC3B LCP2 COTL1 DAZAP1 DRAP1 MED19 ANXA6 PCNX2 TCEAL8 CFAP43 HMBOX1 UBALD2 RDH10 KLF2 CCR5 SGPP2 APOL6 PWWP2B LHPP MIDEAS IL23A DHX36 CCDC14 EIF2AK1 CXXC1 TBL1X CNIH4 DNAH6 NFKB1 KMO ASB2 NKTR SFMBT1 ELAPOR2 UCHL3 SBK1 RRP15 RALA INAFM1 TLE4 CNPY3 ABCC5 NBL1 MIDN SNRPB GALT STT3B MTCH2 ODF2L RELB ARPC2 NR3C1 ERGIC1 PSMA3 ZNF683 HIC1 FPGS BAZ2A SNTB2 SKAP1 PPP3CA TSC22D3 PLEKHA1 TPCN1 GIMAP7 SLC7A5 NAB2 FURIN VILL LAPTM4B MPST IFNG CCR3 RNF169 ZYG11B IFT57 CHCHD2 AARS1 SMC2 PSEN2 PEBP1 MEGF8 TRAF1 RNF10 CD53 PLCB2 FRAT1 CTC1 SPG7 CALU CNOT11 SMARCA5 PRRC2C STARD3NL CH25H ARMCX3 BNIP3L MON1B GABARAP SKI PEAK1 MTERF4 TMEM94 AP3M2 IFI44L FLOT2 DIP2A TSEN34 RSRC2 TNFRSF1B PEA15 DBP WDTC1 MPHOSPH8 GRN FRMD4B ROCK1 DTYMK XYLT2 CCP110 ACTR3 DENND1B XRCC5 DUSP1 CBX1 COX20 LRRC37B CCDC88C TMEM120B NDUFAB1 NAPA NIN SLC6A9 NOL6 TP53BP1 PLAC8 MPHOSPH9 FAM193B DDAH2 SLC19A1 HK2 CDIPT YPEL1 LLGL2 ANXA1 PHF23 RRP7A SECISBP2 NOLC1 TMEM63A RPF1 P2RX4 SSBP3 RAP1GAP2 SLC16A3 TMEM250 STK38 AGO4 TACC1 UBE3C BAZ1A FAM117B PSTPIP1 JAKMIP2 GRAMD1C XIAP CYCS PNPLA6 SUPT4H1 TXNL4A ZDHHC7 CAMK4 VARS1 GRIPAP1 PTPN6 FASLG CBLL1 GBP1 PFKL ITGAL ENDOD1 ZPR1 GTPBP1 CST7 CASP3 KLHDC2 GRAP2 PDCD2 LRCH4 ALG11 USP16 IVNS1ABP PNRC1 BICDL1 LYRM1 PSME3 GLS SOCS2 DAPK2 FTL TMEM14A ENY2 RPF2 LRRC42 TMEM42 MAP7D1 NFATC2IP RAN PPM1L CRYBG1 FARSA PSPC1 ATIC SNRPB2 TIMM44 RPL13A CDKN1B SHMT2 D2HGDH SFXN3 JDP2 TPM4 AAK1 PSAT1 MAP2K3 ANKRD13D RBBP6 SPATS2L CCDC184 CFAP70 C1orf56 MRPL51 PSMB5 SOWAHD GOLGB1 UNG ST8SIA6 LMNB1 PRDM2 HSBP1 SELENOK GNG5 TTC17 TAX1BP1 FAM111A STC2 USP14 PPP4R2 ARID3B TSEN54 SNRPD1 N4BP1 OSTC TARBP1 ADGRG5 TOP1 PPOX MIEN1 RAB33A CD164 RBM43 CCNG1 NOP10 ULBP1 AP1AR ADGRG1 PPRC1 KLF13 RALGAPA2 PYHIN1 TCAF2 ATP6V1E1 HM13 KIF3A CYB5A PML CDCP1 FUBP1 RFT1 H2BC12 ATAD3B TSPAN17 LUC7L3 FDXR COPB2 RASA3 MRPL16 IFI44 MGAT4A XAF1 METTL25B NOP58 CBX4 SH2B3 ECH1 USP21 ATF7IP2 PDCD4 PBDC1 TSR1 CCT7 TM9SF3 SEC61A1 URM1 CDC42EP1 NASP RALBP1 MED31 GART FBXO9 USP7 DUT SETBP1 GALM DCP1B MAT2A VAMP2 TMEM33 USO1 HSD17B11 GNL3 MT1E FLOT1 CSNK1G2 MRPL42 CLSTN1 SCPEP1 KAT6B BRCC3 NUSAP1 MRPL34 UBE2D2 CNP OGT ANKRD36B ABHD4 FZD6 HSP90AB1 DKC1 PABPC1 PARP10 AHNAK GGA1 ATAD3A OSBPL3 SPRY1 ARCN1 TP53I13 NR1D2 CAMKK2 COQ10B ESF1 LRRC59 SUMO1 NOL7 NUBP1 TXNRD1 REXO1 ABCA2 KLC1 WDR44 TMSB10 CUL9 IL21R ALDH16A1 SRSF6 XPOT RPL30 EIF4G1 HELZ2 CCDC77 PPIB PPP3CC LMO4 ISG15 PODNL1 NLE1 MAN1C1 LANCL2 CEP152 LAX1 MRPS25 CASP6 CDK4 IQGAP2 EPS15 MYO1F MTA1 ATF3 AIMP1 IL27RA HMG20B HPGD CD58 AP2B1 HMGA1 NDUFAF6 PCNX1 S100PBP PFDN2 HECA COCH YES1 LFNG IFIT5 TWNK MDN1 CIAO2A REV3L TEX264 CAMKMT DYRK1B LETMD1 UBE3A IFIT1 GPATCH4 MARF1 RNF213 SLC25A36 F2R ATP6V0A2 PTPN12 BCAT1 ZCCHC10 FAM3C ABHD17A CMC2 ING4 INPP5D PBXIP1 RUVBL1 S1PR4 MSL3 TASOR2 CD82 JAML NIPAL3 CLTA SLC38A1 MAP7D3 OPTN SNRNP70 NKIRAS2 ZNF587B SP100 SH3GLB2 SRF SH2B1 CAP1 PMM2 CTH SBNO2 TMCO1 PRPF38B GOLM2 AGAP3 TOX CFAP99 GBA2 EME2 GTF2H2 SYNE1 MCM7 BMP2K DFFB USP48 ILKAP EHBP1L1 RNF187 MTHFD1L TLNRD1 CDC25B SUDS3 JAK3 HKDC1 PSMB9 MID1IP1 SAP30L RAB11FIP1 SLC9A7 DIXDC1 CACUL1 CBFB SRFBP1 IL13 WDR70 CTSH GALNT1 TMA16 HNRNPH1 RPRD2 GNA15 STK26 ANKRD36 MIIP CCDC88B SPATA24 HCFC2 TREML2 MED12 CCND2 MKNK2 STK17B CDK19 HDHD3 VRK3 SLC25A42 NCOA7 KLRC2 CCDC9 CMTM7 TRAFD1 VCL GATA3 STK24 TDRD7 KDM8 TRAF3 TNFAIP3 HEATR5B ERCC5 LARS1 INPP4A KLHL2 ZNF140 UNC93B1 MRPL24 MRPL58 ADO EVL CAPN1 RPL13 NLRC3 ZFP36L2 LTA GGA2 BTN2A2 TNK1 PPDPF PLEKHG3 EIF3B RABL2B FOXP1 UCP2 GOLT1B P4HTM PSMD14 CHMP7 VAT1 POLR3GL SLC25A5 PIH1D1 ATP6V1B2 UTP11 GSPT1 METRNL IFIH1 FAM241A SAMHD1 KDM6B GOLPH3L EIF4EBP2 ITGB7 ANXA11 BIN2 SLC2A11 CD2AP HAX1 PLEKHO1 USP47 ANTXR2 CD5 TAF2 WHAMM SF3B1 RO60 CD6 ATP2A2 POLR1F NFRKB DYNC2H1 SQOR BTN3A2 RGS16 DTX3L ACTB WARS1 CDK6 SIPA1 TNPO1 VEGFA BANP GPAT3 ITGA6 FBXO11 RAB3GAP1 CREM BCL11B WHRN FGFRL1 PARP1 REC114 ZNRF1 PPP6R3 THAP11 CEBPG ITGA2 TRA2A UPF3B PABPC4 SDHA CAMK2G OAZ1 MMD LRRC8A MINDY2 KLHL3 LTB4R TINF2 MIER1 CD7 SLC20A1 FNBP1 STAT6 ITPR3 SLF1 R3HDM1 FLYWCH1 CCNYL1 BTN3A3 CTDSPL2 SAMD3 FAM8A1 F12 TACC3 PLPP5 SAR1A PSME2 EIF3A SH2D2A BRD3OS THEM6 RER1 COX14 MRPL3 DRC10 TBC1D22A RRN3 ZDHHC14 TM7SF2 ZNF224 PPP6R2 MRPL15 UPF3A FCF1 GYPC SLC2A3 SEC61G TFDP1 CHST11 IFI35 BLM DIS3L MAGEH1 CUL3 DPYSL2 SPCS3 GAR1 ZNF292 PTTG1 ZCCHC2 SESN1 RPL14 ZNF541 SIRAL2 PARP14 NLRC5 DDX5 TIMM8B ARHGEF18 STAM PPP1R12A DUS4L UBE2V2 MRPL54 DSTN MMS19 SLC16A7 ANXA2 UNC13D CAST SEC13 CCT8 SMAD3 TTC19 STAMBPL1 TNIP1 NIBAN1 SNX2 BRIX1 PA2G4 SUPV3L1 TXNL4B APBB1IP SLC6A6 KDM3A NBEAL1 GALNT11 CCDC66 ITPKB GSTK1 CHMP5 AHSA1 UBIAD1 XBP1 C1orf122 ZC3H12A HCCS HSD17B4 RNF181 FOXN3 SDHAF1 UBR2 HSD17B12 SNX10 ARF1 LRP8 TIMM13 STX4 JAK2 ULK1 ENO1 ZNF440 MX2 ERO1B FAM120A ATP6AP1 MYADM SOAT1 TENT5C SYTL3 NTAN1 SFXN4 KHDRBS3 NXF1 UTP6 SPOP PNPLA2 MCTP2 PPM1G NDUFAF4 PLSCR1 NOC3L ARHGAP4 SLC7A1 RBL2 TBC1D14 LIN9 DESI1 TMEM204 SAMSN1 PHTF2 ELOC SYNM SET AOAH NLRP2 PRR13 PDIA6 ECPAS IL7R HIGD1A PPP1R16B UBE2A STIP1 CLTC NOA1 ADA RNASET2 EZH1 COX7A2 NABP1 GAK GPT2 ZKSCAN1 MYO1G KCNA3 ABCC1 CEP68 MRNIP DOCK8 PDCD7 RBBP8 IGBP1 ANKRD44 PRMT3 TMEM219 IRF7 IQGAP1 BATF3 ANAPC5 INSIG1 TLE3 YWHAE SGSH SUB1 SIRT1 MED23 FAF2 DDX17 MRPS6 UQCRB YIPF6 GPX1 ATP6V1F SLC39A10 PHGDH KIF3B DNAJB6 SP2 WIPI1 SAP30 QSOX1 BIN1 CCDC47 HEATR1 RBCK1 CROCC PDK2 DPH3 TPM2 WDR35 ATF4 PRR5 RPS6KB1 ABCC10 RRM1 ORAI3 TPST2 GPR35 WWP2 OAS3 CTNNA1 CHD9 NEDD9 DDX10 EHMT2 WDR18 TBC1D20 CISD1 CBS PCMTD1 BCLAF1 CHD2 HDAC5 PHF20L1 MAP3K3 MT1F ASIC1 HCLS1 TTLL3 CASP4 CHAC1 ARPC5L TET1 HIPK3 CD69 ATG10 SNW1 PRMT1 GNAO1 PMAIP1 HEXIM2 VPS37B FOXO4 PYCR1 CDC42SE2 PLAAT4 GLB1 HIP1 SLC35B1 EMC6 KNOP1 NUCKS1 ADM2 ARAP2 CRISPLD1 FILIP1L EML4 KIF5B YKT6 MR1 METTL26 ATG16L2 ARID4A CEL HDGFL2 TRABD TRIB3 ADARB1 STAT5B ERAP2 TOM1 PRPF38A MYD88 TMEM126B QTRT2 TM7SF3 FAM177A1 POLG2 EAPP HELLS CSTF2 ZSWIM6 DEXI STK36 MKX CHD6 AKAP9 INF2 ARHGAP9 BBS1 CREBRF MARK2 DCUN1D4 UHRF2 DGKH PSMB1 PNPT1 EBNA1BP2 NUMA1 IDH3A MINK1 LAP3 ELF2 FLNA HDGFL3 CRIP1 FBXL5 MRPL52 PCID2 OGA PACS1 CTSW BTG1 MSL1 DENND3 TOR1AIP1 CASP8AP2 SLFN5 GPR132 ATAD2 STAT4 RASAL3 WWP1 SMG7 RCOR3 FAM76A UBE2E1 YPEL3 NIFK BCL2 ATP2B4 WDR3 TIPARP TPRG1L ARID5B ISG20 CD247 WDR54 HIF1A SLC3A2 RNPEP CMPK2 SEH1L ANXA5 SEM1 PAPOLA EGLN3 SINHCAF ZDHHC5 ADD1 CYTIP MANBA SKA2 CD46 TMEM107 FCMR MYO1B LMAN1 NPDC1 YIF1A FAM217B ME2 TFDP2 TAP2 PNN ANKRD11 SNRNP40 PGK1 SMC4 TCF7 TNF ATP8B2 LARP1B RP2 EIF4G2 GSTO1 MBD5 C19orf53 TSPAN32 MCUB EIF3D PINK1 HTATSF1 EEF2 SERINC5 IL12RB2 PCBP2 PPAN NOL11 UBASH3A WASHC2C HERC6 DNAJB1 CCNG2 THEMIS2 OAS2 VAMP5 MOB3A KHDRBS1 TGFBR2 MAP2K6 CASP7 TMED9 CBX3 SENP6 CTSF SLC2A4RG PRSS23 METAP2 SIGIRR SNRPA PRKD2 ZNF384 CETN2 ACAD8 PAICS TMCC2 DRC2 RALB ALKBH7 TMEM164 TMEM120A RRS1 LRRC8D KAT2B FBXO32 TSHZ1 ZNF862 TRIP12 MAGOHB EIF4EBP1 SEC14L1 TNFSF10 SRP14 CARD8 PAFAH1B1 ATP5MC1 CALCOCO2 USP28 HBS1L TMEM91 NAMPT RSPH14 ORMDL3 TPP1 ITGA1 NFE2L2 ATP5PB RARS1 BZW1 CSNK1D SAFB2 SLC16A1 ITM2B TBC1D1 CCZ1 JAK1 ZBTB38 RIOK1 GZMA FBXL15 TMBIM6 NBR1 IL17RB PRDM1 SIRPG IFIT3 RB1CC1 SLC35F6 ARHGAP11A MFSD6 TMEM217 OSBPL7 GMNN PPP1R15A STX11 RPS19 FANCG RBM39 FARSB HLA-DPB1 ZC3H12D S100A10 COQ8B NMI ANAPC4 PGPEP1 SPAG6 POMP PTPN7 NT5C3A MAPKAPK3 BCCIP RABGAP1L ARL8B CLDND1 ADGRE5 EIF2AK2 HSP90AA1 VAV1 ITGB2 CLIP1 SYNCRIP ZNF92 NIP7 MYDGF APBB1 IL5 PSMD1 SESN3 RPS26 HERPUD1 EML2 STK25 SH2D3C RSAD2 PSMD11 ACAP1 KMT2A ATG14 NCOA2 DPF3 ADK SELENOS ATP5F1A GLG1 COQ8A PPP1R9B GOT1 PPP2CB CEP164 FOXK1 LGALS9 LMBR1L ARIH2 FAM91A1 SEMA4A GPD2 PCGF5 ADAM19 SERPINB9 NMT2 CCNL1 UHMK1 UBTF FGFBP2 C12orf57 RNF157 PCYOX1 MYO18A PCNA CALM1 NBEAL2 DPP9 CWC22 KBTBD8 LRCH1 SLC75A1 COPRS HMOX2 ARF6 PDS5B SEC23B SMAP2 IMMT VNN2 RBPJ UPF1 STRAP RAP1B STIM1 PPWD1 CDKN1A SIRT2 SRSF5 PRKX ALDH3A2 SZRD1 TMPO LARP1 CAAP1 ACTR2 LARP4 SETD2 PLCD1 KDM4A GAS2L1 CIZ1 LDLRAP1 CCR2 ARF4 MCM6 ARID3A SLC7A11 BIVM RIF1 MAPKAPK2 GOSR1 UCP3 LTA4H DUSP6 SRP54 SESN2 CSF1 PHF3 MAPK14 UTP20 VHL PRNP ARL4C KIZ DNAJB12 HMCES FYN TIMM22 HMGB1 THEM4 PITPNC1 SCRN2 PCM1 YPEL2 STAU1 SUZ12 DCUN1D5 HERC2 CD81 WDR4 DR1 FBXL19 S1PR1 CRTAP PHPT1 IAH1 TRIM23 SP4 NDUFA6 STAT1 NFATC3 TIGIT PHYH PIEZO1 NMD3 ITGAM DDX60 FASTKD4 H2AC6 HMGB2 NUP58 SH3GLB1 ERBIN PFDN1 PPP2R5C XRN2 SMARCAD1 JADE2 XKR8 CIRBP PSEN1 HERC1 HNRNPH2 VCP HSPA9 APBB3 TXNDC17 INPP5B CD2BP2 MNMIP1 PRKCB XPC TC2N LTB MYO1E TMT1A SIRT5 CKAP2L HOPX ACTR10 IDH2 PLRG1 NAAA PSMG1 RFX7 MED29 DNAJB11 RBM3 CYTH1 C1orf21 PWP2 PDE4B ACAA1 MICU2 ATG5 IVD TMEM245 SPIN1 KCNAB2 SFI1 RSL24D1 ACTG1 MAP4K1 VASP ABCA7 CENPH NOTCH2 PKIA SUFU POLR3D SAMD9L SLC27A3 NAA35 PASK NR1H2 BACE1 DAXX FCHSD1 HSH2D DNAJA2 GADD45B S100A11 SLC25A44 SMC6 GTPBP4 RPS6KA1 NR2C1 NANS CLK4 SNRPG COPB1 RNPEPL1 ATF7IP ARHGAP18 ANXA4 ATP11B HBEGF KLHL24 IFT74 PCNT PJA1 WBP4 INTS1 SOS1 CAMLG EFR3A TRIB2 PTPN22 LDHB TENT4B ZBTB32 ABCD4 ACTN1 COXFA4L2 CLSTN3 SLC50A1 NME1 VPS26B FAM53C WIPI2 SMC1A TPM3 MRPL35 STK10 POP4 GRHPR UBXN8 WDR43 PPP1R11 PIP4K2A BAX OSBP DEK ANLN PRRC2B BRWD1 CCDC117 TCHP LSM6 RASA2 HSD17B10 NCK2 CD70 RANBP1 MYL12B EBP COX17 PTGER2 USP10 AKR1B1 NME9 PUF60 GRPEL1 NDFIP2 EPAS1 MAP4 ABLIM1 TIPIN ARPC4 REL UBA2 CAB39 TOMM40 PROK2 ILF2 VPS8 MRPS18B CD33 AP4E1 CCAR1 JUND RBM28 RIDA HOXB9 RNPC3 C1orf35 CDCA7 ATG4D QKI MAP3K1 RTN3 SDF2L1 FUZ GBP4 CPSF1 ABCG1 ACVR2B DPH2 ETHE1 PHF11 ACSS1 ITGAX GSE1 PAK1 UPP1 AKT3 ZNF394 ZNF581 TBCD BEX4 UMODL1 GNL1 CCM2 NARF CKAP2 TNFRSF12A BRD3 CDV3 STX3 SRPK2 NAE1 GMPR2 ANKH CIAO2B C19orf25 MAPRE2 PSPH TPP2 FOXO3 ETNK1 PLAU LDLR USP11 SAT1 C11orf58 HSPA4 SIRAL1 PTPN18 DBN1 LBH GLRX3 CNN2 INPPL1 JARID2 SLC25A3 LAG3 ZBTB1 LRRC2 RNF19A POFUT4 ETS2 RIPOR2 CFL1 TMEM248 KAT7 USP15 CD55 UBXN1 SNAP23 MAPK8 DHRS1 GFM1 RCSD1 GIMAP4 CRYBG3 DRG1 SNRPE KLF6 LSP1 TMED5 MVB12B ROMO1 GRK5 XPO1 HAGHL NDUFB9 STK16 GZMB PIM1 WDR48 SRSF1 MYLIP PMS1 DCAF13 MX1 GNB1 PLCG2 NUAK2 HNRNPAB JOSD2 SMARCC2 UBE2D1 FBXO6 SCML4 JMY PPP1R3E AKNA RASSF3 UFL1 TBC1D10C POLD2 TUT4 PTBP1 SPTLC2 FCSK MFHAS1 RUNX3 EPB41 CIITA DMWD UBXN11 TUBGCP2 KIF22 PSMB7 ARHGAP45 RSAD1 NOP53 PNISR U2AF1 DPEP2 GPD1L CTSC PSMA7 TGFBR1 ARL3 THRA ZMYND8 RGS2 MORN3 MYB SH3BP1 ZNF267 KIAA0040 EPRS1 MAP2K4 BATF GRWD1 RRP12 MED25 ANKRA2 VPS16 TRAF3IP3 AHR RNF149 DUSP5 MIS18BP1 SYF2 HNRNPM BCL2L11 PPP1R21 POLE4 CHD3 STAT3 SNX30 BST2 RAB10 SIDT2 MIGA2 NARS1 TDP1 CFAP69 PTPN1 KLHDC3 PPP1R14B PKM DDX21 U2SURP ZDHHC8 MICOS13 CNPY4 IL2RA ADIPOR1 CFAP97 SSRP1 GLRX2 USP53 RBM33 ZC3H8 ZNF692 DGLUCY ECHDC2 MED14 DPP4 MADD CWF19L2 PHLDA1 EXOSC3 ARHGEF1 PCMTD2 XPO5 EIF3CL TMF1 ATP7A POLR1B LRRN3 CCL5 SNRNP200 NAA16 LY9 NDUFV1 IRF3 DGKZ SLC25A38 STAU2 MOB3C SLCO4A1 ANKRD13A KIF2A SKIL EPHA4 WDR1 RHOH COG4 ZNF469 SUSD6 TMEM67 PRPF6 DPY19L3 HNRNPC RASGRP2 SNAPC3 USP20 CRBN CLEC2D YPEL5 ATP5IF1 EWSR1 REEP5 HLA-DPA1 MRFAP1 PRKCA FYRD1 CFDP1 LONP1 TRAT1 TMCO4 ICAM3 G3BP1 C19orf47 MSH6 ZC3HC1 GAMT DDX60L TGIF1 LCP1 GIMAP8 SND1 ANKS3 CNOT6L DENND2D COA4 GPR155 SH3BGRL PUM3 CNNM2 MSANTD4 TMX4 PDE4A ADH5 EIF6 MFN2 USF2 MPRIP IL18RAP SLC25A39 SLC12A9 KMT5C SORL1 MED27 RPL22L1 FOSL2 CCT2 SLC16A11 NCKAP1L SSR1 ZC3H4 GNAI2 TMEM126A FGD3 SLAMF1 MAF SLC35D2 PSMA4 UTP18 NPM3 PIF1 MGLL PTP4A2 SLC38A5 PSIP1 GNL2 KCTD17 RNF34 USP3 HMX3 TRIM21 DZIP3 ST13 RSBN1L FOXJ2 SP110 NTRK2 SLC15A4 JAKMIP1 EIF1 REPIN1 OCEL1 GCC2 CDC37 SAMD1 MRPL33 SLC1A5 HRG TMEM268 STARD3 SNX20 ETV7 CBX5 RPS6KA5 BPTF SIN3B EFHD2 TUBG2 HEXIM1 GLCCI1 ZFP69B POLH ERH DDA1 CASP8 IL16 MRFAP1L1 DARS1 RSRP1 AMDHD2 ZC3HAV1 GRAMD1A TAGLN2 RAD23A IWS1 PLEKHF1 ACAP2 MCTS1 RGS1 PTGER4 IFI6 MED15 TMEM222 IKZF1 CENPC GOLGA7B PXK NOL10 PSMB4 TNFRSF18 SENP1 VPS11 FUS HSDL2 PTMS EPC1 AKAP13 CAT GDF6 MTDH SNX12 BTN3A1 SRM ERI1 HBP1 PIDD1 FBXO22 IKZF4 EIF4B RAD21 CISH THYN1 SNU13 POC1B IRF4 NPRL2 FOXN2 KMT2E GTPBP3 OGFR FYB1 IL4R ZMYM3 ADPRS PCYOX1L YTHDC1 CD38 GRK2 PDE3B NTHL1 RPUSD3 VPS25 BCAS3 CPNE5 DCK SLC35C1 NAP1L4 ALDH6A1 ADCY7 MANF PSMD3 THOC5 ECHDC1 ATM STRN3 ITPA SAMM50 GUSB HDAC1 MRPS33 CCDC69 MEAF6 ETV6 NAB1 CYTH4 FOXO1 AKR7A2 HSPA5 RESF1 MAD2L2 FOS ADSL DSE GON4L ACIN1 DRC3 PPHLN1 TSEN15 NOL4L WDR12 CARMIL3 ZAP70 SLIRP DYNC2I1 NFKBID ZC3H15 LZTS2 PIK3R1 HNRNPK MXI1 AFDN MOK EMG1 GTF3C1 GADD45G ERN1 RRP8 ARGLU1 NCALD RFC5 BUD23 HPS3 CNIH2 HLA-E STIM2 C5AR2 NISCH LRRC23 EIF1B TNFRSF8 MAT2B TNRC6B GPR107 NCOA3 MIB2 ATG2A SPTBN1 MLXIP CFAP36 RGS14 EEIG1 DDX19A PPP1CB YWHAZ CEBPB ZNF282 CARS1 NAT10 HP1BP3 TCOF1 ABCF1 TES RPL22 VDAC3 OAS1 PRDX1 TTC39C NUDT16L1 MOB1A NIBAN2 GTF2E2 SLAMF8 EXOSC4 MXRA8 S100A4 DTNBP1 SP140L ONECUT3 ASNS SRRM1 TP53RK ZFR TMEM109 TANK PPM1A STK40 SHISA5 IARS1 STARD9 VPS4A GFPT2 HUWE1 SFPQ CTNS APOBEC3D USP18 ERG28 CSTF1 TARS1 HYCC1 RNF139 LENG8 PSMD8 NUCLEOLIN SPNS3 ELP5 ADAM8 SEMA4D PCK2 PER1 XRN1 UBA7 EIF3F SYNE2 KLHL17 KPNA4 LIF HEXA GMFG SPEF2 WAS KDSR TCP11L2 EPSTI1 TRUB1 RIGI G3BP2 R3HDM2 BYSL SFXN1 SERBP1 ETF1 CNDP2 SRSF2 TM6SF1 ATG16L1 CD48 RRBP1 MDFIC CASP2 PHF20 ZNF22 FAM107B IL17RA IRF1 MBP CTPS1 BCL3 PGGHG AKAP8L TMC8 HNRNPUL1 SACS TCP1 CYB561 CD79A FLNB PDCD10 AP2M1 MIMS2 PRP4K TTC31 UFM1 SNRNP48 PARP8 ERP29 SH3BGRL3 EIF2S1 PLEKHB2 LIMD2 BCR NLRP1 HSPH1 FCHSD2 ATG4B
Column: mmc16.xlsx-IL15_Epi__-_NA-SYMBOL

Paper: PMC7049906 (part 5 of 5)
